Paper: PMC12022341 (part 1 of 2)
Source: Rummagene, which extracts columns of genes from supplementary tables. Genes are given as human symbols even where the study used another organism, and not in the table's order.

Column: 41467_2025_59283_MOESM3_ESM.xlsx-PXD052888_-_WCL-Unnamed_16
Genes (2478): A2M, AAMP, AARS1, AARS2, AASDHPPT, ABCD1, ABCD3, ABCE1, ABCF1, ABCF2, ABCF3, ABHD10, ABHD12, ABHD14B, ABHD16A, ABI1, ABR, ABRACL, ABRAXAS2, ACAA1, ACACA, ACAD9, ACADM, ACADS, ACADSB, ACADVL, ACAP2, ACAT1, ACAT2, ACBD3, ACIN1, ACLY, ACO1, ACO2, ACOT1, ACOT7, ACOT9, ACOX1, ACOX3, ACP1, ACP2, ACP3, ACSF3, ACSL1, ACSL3, ACSL4, ACTC1, ACTG1, ACTL6A, ACTN1, ACTN4, ACTR1A, ACTR2, ACTR3, ACY1, ACYP2, ADAM10, ADAR, ADGRE2, ADGRE5, ADH5, ADK, ADPGK, ADPRS, ADSS2, AFG3L2, AGA, AGAP3, AGFG1, AGK, AGL, AGO2, AGO3, AGPAT3, AGPAT5, AGPS, AHCTF1, AHCY, AHCYL1, AHNAK, AHSA1, AIFM1, AIFM2, AIMP1, AIMP2, AIP, AK1, AK2, AK3, AKAP8, AKAP9, AKR1A1, AKR1B1, AKR7A2, ALAD, ALB, ALCAM, ALDH16A1, ALDH18A1, ALDH1L2, ALDH2, ALDH3A2, ALDH4A1, ALDH6A1, ALDH9A1, ALDOA, ALDOC, ALG2, ALG5, ALYREF, AMPD2, AMPD3, ANKFY1, ANKRD13D, ANKRD17, ANKRD44, ANKS1A, ANO6, ANP32A, ANP32B, ANP32E, ANPEP, ANXA1, ANXA11, ANXA2, ANXA4, ANXA5, ANXA6, ANXA7, AP1B1, AP1G1, AP1M1, AP2A1, AP2A2, AP2B1, AP2M1, AP3B1, AP3D1, AP3M1, APBB1IP, APEH, APEX1, API5, APIP, APLP2, APMAP, APOBEC3G, APOBR, APOOL, APP, APPL1, APRT, ARAF, ARAP1, ARCN1, ARF1, ARF4, ARF6, ARFGAP1, ARFGAP2, ARFGEF1, ARFIP1, ARFIP2, ARHGAP1, ARHGAP10, ARHGAP12, ARHGAP17, ARHGAP18, ARHGAP25, ARHGAP30, ARHGAP4, ARHGAP45, ARHGDIA, ARHGDIB, ARHGEF1, ARHGEF2, ARHGEF40, ARHGEF7, ARID1A, ARIH1, ARL1, ARL3, ARL6IP5, ARL8B, ARMC6, ARPC1A, ARPC1B, ARPC2, ARPC3, ARPC4, ARPC5, ARPC5L, ARRB1, ARRB2, ARSA, ASAH1, ASCC1, ASCC3, ASH2L, ASL, ASMTL, ASNS, ASPH, ASS1, ATAD1, ATAD3A, ATF2, ATG16L1, ATG3, ATG7, ATIC, ATL3, ATM, ATOX1, ATP13A1, ATP1A1, ATP1B3, ATP2A2, ATP2A3, ATP2B1, ATP2C1, ATP5F1A, ATP5F1B, ATP5F1C, ATP5F1D, ATP5MF, ATP5MG, ATP5PD, ATP5PO, ATP6AP1, ATP6AP2, ATP6V0A1, ATP6V0C, ATP6V1A, ATP6V1B2, ATP6V1C1, ATP6V1D, ATP6V1E1, ATP6V1H, ATRN, ATRX, ATXN2L, AUP1, B2M, B3GAT3, BABAM1, BABAM2, BAG2, BAG3, BAG6, BAIAP2, BANF1, BASP1, BAX, BAZ1A, BAZ1B, BCAT1, BCAT2, BCCIP, BCL2L13, BCLAF1, BCS1L, BET1, BID, BIN1, BIN2, BIRC6, BKGD, BLMH, BLVRA, BLVRB, BMP2K, BOLA2B, BOP1, BPNT1, BRCC3, BRIX1, BSG, BST1, BST2, BTF3, BTF3L4, BTK, BUB3, BYSL, BZW1, BZW2, C1QBP, C2CD2L, CA2, CAB39, CACYBP, CAD, CALM1, CALML3, CALR, CALU, CAMK1, CAMK1D, CAMK2D, CAND1, CANX, CAP1, CAP2, CAPG, CAPN1, CAPN2, CAPNS1, CAPRIN1, CAPZA1, CAPZA2, CAPZB, CARD9, CARHSP1, CARM1, CARS1, CARS2, CAST, CAT, CBL, CBR1, CBX3, CBX5, CC2D1B, CCAR1, CCAR2, CCDC47, CCDC6, CCDC88A, CCT2, CCT3, CCT4, CCT5, CCT6A, CCT7, CCT8, CD109, CD14, CD276, CD2AP, CD300A, CD33, CD36, CD44, CD81, CD82, CD99, CDC37, CDC40, CDC42, CDC42BPB, CDC5L, CDC73, CDK1, CDK11B, CDK5, CDK5RAP3, CDK6, CDKN2AIP, CDV3, CELF2, CENPV, CEP131, CEP170, CERS2, CERT1, CES1, CFL1, CHAMP1, CHCHD3, CHD4, CHERP, CHI3L1, CHID1, CHORDC1, CHUK, CIRBP, CISD1, CKAP5, CLASP1, CLCN7, CLEC11A, CLIC1, CLIC4, CLINT1, CLIP1, CLIP2, CLPP, CLPTM1, CLPTM1L, CLPX, CLTC, CLUH, CMAS, CMPK1, CMTR1, CNBP, CNDP2, CNIH4, CNKSR3, CNN2, CNOT1, CNOT12, CNP, CNPY2, CNPY3, COASY, COG5, COL6A1, COLGALT1, COMT, COPA, COPB1, COPB2, COPE, COPG1, COPG2, COPS2, COPS4, COPS5, COPS6, COPS8, COQ5, CORO1A, CORO1B, CORO1C, CORO7, COX4I1, COX5A, COX6B1, COXFA4, CPD, CPEB2, CPNE1, CPNE2, CPNE3, CPOX, CPPED1, CPSF1, CPSF2, CPSF3, CPSF6, CPSF7, CPT1A, CPT2, CPVL, CRAT, CRK, CRKL, CRTAP, CRYZ, CS, CSDE1, CSE1L, CSK, CSNK1D, CSNK2A1, CSNK2A2, CSRP1, CSTB, CSTF1, CSTF3, CTBP1, CTNNA1, CTNND1, CTPS1, CTSA, CTSB, CTSC, CTSD, CTSH, CTSL, CTSS, CTTN, CUL1, CUL2, CUL3, CUL4A, CUL4B, CUL5, CYB561D2, CYB5B, CYB5R1, CYB5R3, CYBB, CYC1, CYCS, CYFIP1, CYRIB, CZIB, DAB2, DAP3, DARS1, DARS2, DBI, DBN1, DBNL, DBR1, DBT, DCAF1, DCAF8, DCPH1, DCPS, DCTD, DCTN1, DCTN2, DCXR, DDB1, DDI2, DDOST, DDT, DDX1, DDX17, DDX18, DDX19A, DDX21, DDX23, DDX27, DDX39A, DDX39B, DDX3X, DDX3Y, DDX41, DDX42, DDX46, DDX47, DDX5, DDX54, DDX6, DECR1, DECR2, DEGS1, DEK, DENND3, DERA, DERL1, DGKZ, DGLUCY, DHCR24, DHCR7, DHRS3, DHRS4, DHRS7, DHRS7B, DHTKD1, DHX15, DHX16, DHX30, DHX9, DIAPH1, DIS3, DKC1, DLAT, DLD, DLST, DMXL1, DNAAF5, DNAJA1, DNAJA2, DNAJA3, DNAJB11, DNAJB12, DNAJC10, DNAJC11, DNAJC13, DNAJC3, DNAJC8, DNM1L, DNM2, DNMT1, DNPEP, DNPH1, DNTTIP2, DOCK10, DOCK11, DOCK2, DOCK5, DOCK7, DOCK8, DOP1B, DPM1, DPP3, DPP7, DPYSL2, DRG1, DRG2, DSTN, DTX3L, DTYMK, DUS3L, DUSP12, DUSP23, DUSP3, DUT, DVL2, DYNC1H1, DYNC1I2, DYNC1LI1, DYNC1LI2, EBNA1BP2, EBP, ECH1, ECHDC1, ECHS1, ECI1, ECPAS, EDC4, EEA1, EEF1A1, EEF1B2, EEF1D, EEF1G, EEF2, EEFSEC, EFHD2, EFL1, EFTUD2, EGLN1, EHD1, EHD4, EHHADH, EIF1, EIF2A, EIF2AK2, EIF2B1, EIF2B2, EIF2B3, EIF2B4, EIF2B5, EIF2S1, EIF2S2, EIF2S3, EIF3A, EIF3B, EIF3C, EIF3D, EIF3E, EIF3F, EIF3G, EIF3H, EIF3I, EIF3J, EIF3K, EIF3L, EIF3M, EIF4A1, EIF4A2, EIF4A3, EIF4B, EIF4E, EIF4ENIF1, EIF4G1, EIF4G2, EIF4G3, EIF4H, EIF5, EIF5A, EIF5B, EIF6, EIPR1, ELAVL1, ELMO2, ELOC, ELP1, ELP3, EMC1, EMC3, EMC7, EMC8, EML2, EML3, EML4, ENG, ENO1, ENOPH1, EPB41L2, EPHX1, EPN1, EPRS1, EPS15, EPS15L1, EPS8, ERAP1, ERBIN, ERGIC1, ERGIC2, ERLEC1, ERLIN2, ERMP1, ERO1A, ERP29, ERP44, ESD, ESYT1, ESYT2, ETF1, ETFA, ETFB, ETHE1, ETNK1, EVI2B, EVL, EWSR1, EXOC1, EXOC2, EXOC6, EXOSC10, EXOSC2, EXOSC3, EXOSC4, EZR, FABP4, FABP5, FADS2, FAF2, FAH, FAHD1, FAHD2A, FAM114A1, FAM114A2, FAM120A, FAM120B, FAM20C, FAM50A, FAR1, FAR2, FARSA, FARSB, FASN, FBL, FBP1, FCGRT, FDPS, FEN1, FERMT2, FERMT3, FGR, FH, FHL1, FHOD1, FIP1L1, FKBP15, FKBP1A, FKBP2, FKBP3, FKBP4, FKBP5, FKBP8, FLAD1, FLII, FLNB, FLOT1, FLOT2, FMNL1, FMR1, FNBP1, FNDC3A, FNDC3B, FNTA, FRMD8, FSCN1, FTH1, FTL, FTSJ3, FUBP1, FUBP3, FUS, FUT8, FXR1, FXR2, G3BP1, G3BP2, G6PD, GAA, GABPA, GAK, GALK1, GALNT2, GALT, GAMT, GANAB, GAPDH, GAPVD1, GAR1, GARS1, GART, GBA1, GBE1, GBF1, GBP1, GCLC, GCLM, GCN1, GDAP2, GDF15, GDI1, GDI2, GEMIN4, GEMIN5, GET3, GET4, GFM1, GFM2, GFPT1, GFUS, GGT1, GHDC, GIGYF2, GIPC1, GIT2, GK, GLA, GLB1, GLG1, GLIPR2, GLMN, GLO1, GLOD4, GLRX3, GLS, GLUD1, GLYR1, GM2A, GMDS, GMIP, GMPPA, GMPPB, GMPS, GNA13, GNAI2, GNAI3, GNAQ, GNB1, GNB2, GNE, GNL1, GNL3, GNPDA1, GNS, GOLGA2, GOLGA3, GOLGA4, GOLGB1, GOLIM4, GOLPH3, GOPC, GORASP2, GOT2, GPAT3, GPC4, GPD2, GPI, GPS1, GPX1, GRAMD1A, GRB2, GRHPR, GRIPAP1, GRK2, GRN, GRPEL1, GRSF1, GSDME, GSK3A, GSN, GSPT1, GSPT2, GSR, GSS, GSTK1, GSTM1, GSTM3, GSTO1, GSTP1, GTF2I, GTPBP1, GTPBP4, GTSF1, GUF1, GUK1, GUSB, GYG1, GYS1, H1-0, H1-4, H1-5, H2AC19, H2AC21, H2AZ1, H2BC12, H3-7, H3C13, H4C16, H6PD, HACD3, HACL1, HACL2, HADH, HADHA, HADHB, HAGH, HARS1, HBA2, HBS1L, HCFC1, HCLS1, HDAC1, HDAC2, HDGF, HDGFL2, HDHD2, HDHD5, HDLBP, HEATR1, HEATR3, HEBP1, HEBP2, HECTD1, HELZ, HERC4, HEXA, HEXB, HFE, HIBADH, HIBCH, HINT1, HINT2, HINT3, HIP1R, HK1, HK2, HLA-A, HLA-C, HM13, HMBS, HMGA1, HMGB1, HMGB2, HMGCL, HMGCS1, HMGN2, HMGN5, HMOX2, HNRNPA0, HNRNPA1, HNRNPA2B1, HNRNPA3, HNRNPAB, HNRNPC, HNRNPD, HNRNPDL, HNRNPF, HNRNPH1, HNRNPH2, HNRNPH3, HNRNPK, HNRNPL, HNRNPLL, HNRNPM, HNRNPR, HNRNPU, HNRNPUL1, HNRNPUL2, HP1BP3, HPCAL1, HPRT1, HS2ST1, HSD17B10, HSD17B11, HSD17B12, HSD17B4, HSDL2, HSP90AA1, HSP90AB1, HSP90B1, HSPA14, HSPA1A, HSPA4, HSPA5, HSPA8, HSPA9, HSPB1, HSPD1, HSPE1, HSPH1, HTATSF1, HTRA2, HTT, HUWE1, HYOU1, IARS1, IARS2, ICAM1, IDE, IDH1, IDH2, IDH3A, IDH3B, IDH3G, IDI1, IFI16, IFI30, IFI35, IFIT1, IGF2BP2, IGF2R, IKBKB, IL1B, IL1RN, ILF2, ILF3, ILK, ILKAP, IMMT, IMPA1, IMPDH1, IMPDH2, INF2, INPP5D, INPPL1, INTS3, IPO4, IPO5, IPO7, IPO8, IPO9, IQGAP1, IQGAP2, IRAG2, IREB2, IRF2BP2, IRGQ, IRS2, ISG15, ITGA1, ITGA3, ITGA5, ITGAM, ITGAV, ITGAX, ITGB1, ITGB2, ITGB5, ITGB7, ITPA, ITPR1, ITPR2, ITPRID2, IVD, IVNS1ABP, JMJD6, KARS1, KCMF1, KCNAB2, KCNN4, KDM1A, KDM3B, KEAP1, KGD4, KHDRBS1, KHSRP, KIAA0930, KIDINS220, KIF2A, KIF5B, KIFC1, KLC1, KLHDC3, KPNA3, KPNA4, KPNA6, KPNB1, KRT1, KRT10, KRT2, KRT9, KTN1, KYNU, LACTB, LACTB2, LAMP1, LAMP2, LAMTOR3, LAMTOR5, LAP3, LARP1, LARP4B, LARS1, LARS2, LASP1, LAT2, LCLAT1, LCP1, LCP2, LDHA, LDHB, LDLR, LEMD2, LEMD3, LETM1, LGALS1, LGALS3, LGALS8, LGALS9, LIG1, LIMA1, LIMK1, LIMS1, LIPA, LMAN1, LMAN2, LMAN2L, LMNA, LMNB1, LMNB2, LNPEP, LOC102724023, LONP1, LPL, LPP, LPXN, LRCH1, LRCH4, LRPAP1, LRPPRC, LRRC47, LRRC59, LRRC8A, LRRC8C, LRRFIP1, LSM2, LSM8, LSP1, LTA4H, LTV1, LUC7L2, LUC7L3, LUZP1, LYAR, LYN, LYPLA1, LYPLA2, LYPLAL1, LYST, M6PR, MACF1, MACROH2A1, MAGED2, MAGOH, MAGT1, MAN2A1, MAN2B1, MAN2B2, MANBA, MANF, MAP1S, MAP2K1, MAP2K2, MAP2K3, MAP4, MAP4K4, MAPK1, MAPK14, MAPKAPK3, MAPRE1, MARCKSL1, MARS1, MAT2A, MAT2B, MATR3, MB, MBNL1, MBP, MCCC1, MCCC2, MCFD2, MCM2, MCM3, MCM4, MCM5, MCM6, MCM7, MCTS1, MCU, MDC1, MDH1, MDH2, ME1, ME2, MECP2, MEMO1, METAP1, METTL13, MFF, MGAT1, MGST3, MIA2, MIA3, MICAL1, MIF, MKI67, MLEC, MLST8, MMP14, MMP9, MMS19, MMUT, MOB1B, MOB3A, MOGS, MON2, MOV10, MPC2, MPHOSPH10, MPHOSPH8, MPI, MPRIP, MPST, MRC2, MRI1, MROH1, MRPL13, MRPL18, MRPL27, MRPL3, MRPL37, MRPL39, MRPL4, MRPL44, MRPL45, MRPS22, MRPS27, MRPS30, MRPS31, MRPS35, MRPS7, MRPS9, MRTO4, MSH6, MSN, MSR1, MSRA, MT-CO2, MTA2, MTCH1, MTCH2, MTDH, MTHFD1, MTHFD1L, MTHFD2, MTMR14, MTOR, MTPN, MTREX, MTSS1, MVD, MVK, MVP, MYBBP1A, MYCBP2, MYDGF, MYG1, MYH9, MYL12B, MYL6, MYO10, MYO18A, MYO1B, MYO1C, MYO1E, MYO1F, MYO1G, MYO5A, MYO6, MYO9B, MYOF, NAA10, NAA15, NACA, NADK2, NAGA, NAGK, NAGLU, NAMPT, NANS, NAP1L1, NAP1L4, NAPA, NAPG, NAPRT, NARS1, NASP, NAT10, NAXE, NBAS, NCAM1, NCBP1, NCEH1, NCK1, NCKAP1L, NCKIPSD, NCLN, NCOA7, NCSTN, NDC1, NDE1, NDRG1, NDUFA6, NDUFA8, NDUFA9, NDUFAB1, NDUFS1, NDUFS2, NDUFS3, NDUFS4, NDUFV1, NECAP2, NEDD8, NEK6, NEK9, NEMF, NES, NEU1, NF1, NFKB2, NFKBIE, NFS1, NHLRC2, NIBAN1, NIBAN2, NIF3L1, NIFK, NIP7, NIPSNAP1, NIPSNAP3A, NISCH, NIT1, NIT2, NLN, NMD3, NME1, NME2, NME3, NMI, NMT1, NNT, NOC2L, NOC3L, NOC4L, NOL11, NOL6, NOL9, NOLC1, NOMO3, NONO, NOP2, NOP56, NOP58, NOSIP, NOTCH1, NPC1, NPC2, NPEPL1, NPEPPS, NPLOC4, NPM1, NPTN, NQO1, NQO2, NR3C1, NRAS, NRBP1, NRDC, NRP1, NSDHL, NSF, NSFL1C, NSUN2, NT5E, NUBP2, NUCB1, NUCB2, NUCLEOLIN, NUDC, NUDCD1, NUDT1, NUDT14, NUDT21, NUDT3, NUDT5, NUDT9, NUFIP2, NUMA1, NUMB, NUP107, NUP133, NUP153, NUP155, NUP160, NUP188, NUP205, NUP210, NUP214, NUP54, NUP62, NUP88, NUP98, NUTF2, NXF1, NXN, OAS2, OAS3, OAT, OCIAD1, ODR4, OGA, OGDH, OGFR, OGT, OLA1, OPA1, OPLAH, OSBP, OSBPL11, OSBPL3, OSBPL8, OSBPL9, OSTF1, OTUB1, OVCA2, OXCT1, OXR1, OXSR1, P3H1, P4HA1, P4HB, PA2G4, PABPC1, PABPC4, PACSIN2, PAF1, PAFAH1B1, PAFAH1B2, PAG1, PAICS, PAIP1, PAK2, PANK4, PAPOLA, PAPSS1, PARK7, PARN, PARP1, PARP10, PARP14, PATL1, PBDC1, PBXIP1, PC, PCBP1, PCBP2, PCCA, PCCB, PCK2, PCM1, PCMT1, PCNA, PCYOX1, PCYOX1L, PCYT1A, PDAP1, PDCD10, PDCD11, PDCD4, PDCD6, PDCD6IP, PDCL3, PDE12, PDHA1, PDHB, PDIA3, PDIA4, PDIA5, PDIA6, PDLIM1, PDLIM5, PDLIM7, PDP1, PDPR, PDS5A, PDS5B, PDXDC1, PDXK, PEA15, PEBP1, PECAM1, PELO, PELP1, PEPD, PES1, PEX11B, PEX19, PFAS, PFKL, PFKP, PFN1, PGAM1, PGAM5, PGD, PGK1, PGLS, PGM1, PGM2, PGM2L1, PGM3, PGP, PGPEP1, PGRMC2, PHB1, PHB2, PHF3, PHGDH, PHIP, PHPT1, PI4K2A, PI4KB, PICALM, PIEZO1, PIGK, PIGS, PIGT, PIK3R1, PIN1, PIP4K2A, PIP5K1C, PIR, PITHD1, PITPNA, PITPNB, PITRM1, PKM, PKN1, PLA2G15, PLAA, PLAU, PLAUR, PLCB2, PLCB3, PLCG2, PLD3, PLD4, PLEC, PLEK, PLEKHA2, PLEKHO2, PLIN2, PLIN3, PLOD1, PLOD3, PLPBP, PLRG1, PLS1, PLS3, PLXNB2, PMPCA, PMPCB, PMVK, PNKP, PNN, PNP, PNPLA6, PNPO, PNPT1, POFUT1, POLDIP2, POLDIP3, POLR1A, POLR1C, POLR2A, POLR2B, POLR3B, POP1, POR, PPA1, PPA2, PPCS, PPFIA1, PPFIBP1, PPIA, PPIB, PPID, PPIE, PPIF, PPIP5K2, PPM1A, PPM1B, PPM1F, PPM1G, PPME1, PPP1CB, PPP1CC, PPP1R10, PPP1R12A, PPP1R18, PPP1R2, PPP1R7, PPP1R8, PPP1R9B, PPP2CB, PPP2R1A, PPP2R2A, PPP2R5D, PPP3CA, PPP4R3A, PPP5C, PPP6R1, PPP6R3, PPT1, PPWD1, PRDX1, PRDX2, PRDX3, PRDX4, PRDX5, PRDX6, PREB, PREP, PRKAA1, PRKACA, PRKAG1, PRKAR1A, PRKAR2A, PRKCD, PRKCSH, PRKDC, PRKRA, PRMT1, PRMT5, PRP4K, PRPF19, PRPF3, PRPF31, PRPF4, PRPF40A, PRPF6, PRPF8, PRPS1, PRPS2, PRPSAP2, PRRC1, PRRC2A, PRRC2C, PSAP, PSAT1, PSIP1, PSMA1, PSMA2, PSMA3, PSMA4, PSMA5, PSMA6, PSMA7, PSMB1, PSMB10, PSMB2, PSMB3, PSMB4, PSMB5, PSMB7, PSMB8, PSMB9, PSMC1, PSMC2, PSMC3, PSMC4, PSMC5, PSMC6, PSMD1, PSMD10, PSMD11, PSMD12, PSMD13, PSMD14, PSMD2, PSMD3, PSMD4, PSMD5, PSMD6, PSMD7, PSMD8, PSMD9, PSME1, PSME2, PSME3, PSME4, PSPC1, PTBP1, PTBP3, PTCD3, PTDSS1, PTER, PTGES3, PTGR1, PTGS1, PTK2B, PTMA, PTPN1, PTPN11, PTPN12, PTPN23, PTPN6, PTPN7, PTPRC, PTPRE, PTRH2, PUF60, PUM3, PUS1, PWP1, PXN, PYCARD, PYCR1, PYCR2, PYGB, PYGL, QARS1, QDPR, QPRT, RAB10, RAB11B, RAB13, RAB14, RAB18, RAB1A, RAB1B, RAB21, RAB29, RAB2A, RAB31, RAB32, RAB3GAP1, RAB3GAP2, RAB5A, RAB5B, RAB5C, RAB6A, RAB6B, RAB7A, RAB7B, RAB8A, RAB8B, RAB9A, RABEP1, RABGAP1, RABGAP1L, RABGGTB, RABL6, RAC1, RAC2, RACK1, RAD21, RAD23B, RAD50, RAE1, RAI14, RALA, RALB, RALY, RAN, RANBP1, RANBP2, RANBP3, RANBP9, RANGAP1, RAP1A, RAP1GDS1, RARS1, RASA1, RASSF5, RAVER1, RB1, RB1CC1, RBBP7, RBM10, RBM12, RBM12B, RBM14, RBM17, RBM25, RBM3, RBM39, RBM4, RBM47, RBM8A, RBMX, RCC1, RCC2, RCN1, RCN2, RCSD1, RDH10, RDH11, RDX, RECQL, REEP5, RELA, RELCH, REPS1, RER1, RETREG3, RFTN1, RGCC, RHEB, RHOA, RHOC, RHOG, RHOT2, RIC8A, RICTOR, RIGI, RIMOC1, RING1, RIOK3, RIOX1, RIPK1, RLF, RMDN3, RNASET2, RNF20, RNF213, RNF214, RNH1, RNMT, RNPEP, RNPS1, RO60, ROCK1, RPA1, RPA3, RPAP3, RPF2, RPL10, RPL10A, RPL11, RPL12, RPL13, RPL13A, RPL14, RPL15, RPL17, RPL18, RPL18A, RPL19, RPL21, RPL22, RPL23, RPL23A, RPL24, RPL26, RPL27, RPL27A, RPL28, RPL29, RPL3, RPL30, RPL31, RPL32, RPL34, RPL35, RPL36, RPL37A, RPL38, RPL4, RPL5, RPL6, RPL7, RPL7A, RPL8, RPLP0, RPLP1, RPLP2, RPN1, RPN2, RPP30, RPRD1B, RPRD2, RPS10, RPS11, RPS12, RPS13, RPS14, RPS15, RPS15A, RPS16, RPS17, RPS18, RPS19, RPS2, RPS20, RPS21, RPS23, RPS24, RPS25, RPS26, RPS27A, RPS29, RPS3, RPS3A, RPS4X, RPS4Y1, RPS5, RPS6, RPS6KA1, RPS6KA3, RPS7, RPS8, RPS9, RPSA, RRAGA, RRAGC, RRAS, RRAS2, RRBP1, RRM1, RRM2, RRP12, RRP8, RRS1, RSF1, RSL1D1, RSU1, RTCA, RTCB, RTN3, RTN4, RUFY1, RUNX3, RUVBL1, RUVBL2, S100A10, S100A11, S100A4, SACM1L, SAE1, SAFB, SAFB2, SAMD9, SAMHD1, SAMM50, SAR1A, SAR1B, SARNP, SARS1, SARS2, SART1, SART3, SASH1, SBDS, SCAF11, SCAF8, SCAMP2, SCAMP3, SCARB2, SCCPDH, SCD, SCFD1, SCIN, SCLY, SCO1, SCP2, SCPEP1, SCYL1, SCYL2, SDCBP, SDF2, SDF2L1, SDF4, SDHA, SDHB, SDSL, SEC11A, SEC11C, SEC13, SEC16A, SEC22B, SEC23B, SEC23IP, SEC24A, SEC24B, SEC24C, SEC24D, SEC31A, SEC61A1, SEC63, SEH1L, SEL1L, SELENOF, SELENOH, SEPHS1, SEPHS2, SEPTIN11, SEPTIN2, SEPTIN6, SEPTIN7, SEPTIN9, SERBP1, SERPINB1, SERPINB6, SERPINH1, SERPINI1, SESN1, SET, SETD3, SF1, SF3A1, SF3A2, SF3A3, SF3B1, SF3B2, SF3B3, SFPQ, SFXN1, SFXN3, SGTA, SH3BGRL, SH3BGRL3, SH3BP1, SH3GL1, SH3GLB1, SH3KBP1, SHMT2, SHTN1, SIAE, SIL1, SIPA1, SIRAL1, SIRPA, SIRT2, SKIC2, SKIC8, SKP1, SLAIN2, SLC16A1, SLC16A3, SLC1A5, SLC20A1, SLC25A1, SLC25A10, SLC25A11, SLC25A13, SLC25A15, SLC25A19, SLC25A24, SLC25A3, SLC25A5, SLC25A6, SLC27A4, SLC30A1, SLC31A1, SLC35E1, SLC37A2, SLC3A2, SLC4A2, SLC4A7, SLC75A1, SLK, SLTM, SMAD9, SMAP1, SMAP2, SMARCA4, SMARCA5, SMARCC1, SMARCD2, SMARCE1, SMC1A, SMC3, SMC4, SMCHD1, SMS, SND1, SNRNP200, SNRNP70, SNRPA, SNRPB, SNRPD1, SNRPD2, SNRPD3, SNRPF, SNTB1, SNW1, SNX1, SNX2, SNX27, SNX3, SNX6, SNX9, SOD1, SOD2, SORD, SP100, SPAG9, SPATS2L, SPCS2, SPCS3, SPEN, SPG7, SPN, SPP1, SPR, SPTAN1, SPTBN1, SQLE, SQOR, SQSTM1, SREK1, SRGAP2, SRM, SRP14, SRP54, SRP68, SRP72, SRPK1, SRPRA, SRPRB, SRRM1, SRRM2, SRRT, SRSF1, SRSF11, SRSF3, SRSF6, SRSF7, SSB, SSBP1, SSR1, SSR4, SSRP1, ST13, STAG2, STAM2, STAT1, STAT2, STAT3, STAT5B, STAT6, STBD1, STIM1, STIP1, STK10, STK24, STK25, STK3, STK38L, STK4, STOM, STOML2, STRAP, STRBP, STRN, STRN4, STT3A, STT3B, STUB1, STX4, STXBP1, STXBP2, STXBP3, SUB1, SUCLA2, SUCLG1, SUCLG2, SUGT1, SULT1A1, SUMF2, SUN2, SUPT16H, SUPT5H, SUPT6H, SURF4, SWAP70, SYK, SYMPK, SYNCRIP, SYNM, TAB2, TACC1, TAGLN2, TALDO1, TANC1, TAOK1, TAOK3, TAP1, TAP2, TAPBP, TARDBP, TARS1, TATDN1, TBC1D2, TBC1D23, TBC1D5, TBC1D8B, TBC1D9B, TBCB, TBCD, TBCE, TBK1, TBL1XR1, TBL2, TCERG1, TCF25, TCIRG1, TCOF1, TCP1, TECR, TES, TEX10, TEX264, TFCP2, TFG, TFRC, TGFB1, TGFBI, TGM2, THOC2, THOC5, THOP1, THRAP3, THUMPD1, TIAL1, TIMM44, TIMM50, TKFC, TKT, TLN1, TM9SF2, TM9SF3, TM9SF4, TMCO1, TMED10, TMED2, TMED3, TMED4, TMED5, TMED7, TMED9, TMEM214, TMEM33, TMEM43, TMEM87B, TMOD3, TMPO, TMT1A, TMT1B, TMX3, TNFAIP3, TNPO1, TNPO3, TNS3, TOE1, TOLLIP, TOM1, TOMM34, TOMM40, TOMM70, TOP1, TOP2A, TOP2B, TOR1A, TOR1AIP1, TOR4A, TPD52, TPD52L2, TPI1, TPM3, TPM4, TPP1, TPP2, TPR, TPST2, TPT1, TRA2B, TRAM1, TRAP1, TRAPPC11, TRAPPC8, TREM2, TRIM21, TRIM25, TRIM28, TRIM33, TRIM72, TRIP12, TRIP13, TRIP6, TRMT1, TRMT10C, TRMT2A, TRNT1, TRPV2, TSFM, TSLIG3A, TSN, TSNAX, TSR1, TST, TTC1, TTC39B, TTLL12, TUBA1A, TUBA1C, TUBA4A, TUBB, TUBB2A, TUBB3, TUBB4B, TUBB6, TUBG1, TUBGCP2, TUBGCP3, TUFM, TWF1, TWF2, TXN, TXNDC12, TXNDC17, TXNDC5, TXNDC9, TXNL1, TXNRD1, TXNRD2, TYMP, U2AF1, U2AF2, U2SURP, UAP1L1, UBA1, UBA2, UBA3, UBA6, UBA7, UBAP1, UBAP2L, UBE2D3, UBE2K, UBE2L3, UBE2N, UBE2Z, UBE3A, UBE4A, UBL7, UBLCP1, UBQLN1, UBQLN4, UBR1, UBR4, UBTF, UBXN1, UBXN7, UCHL3, UCHL5, UFC1, UFD1, UFL1, UGDH, UGGT1, UGP2, UMPS, UNC45A, UPF1, UPF2, UPP1, UQCRC1, UQCRC2, UROD, USO1, USP10, USP14, USP15, USP39, USP5, USP7, USP9X, UTRN, VAC14, VAMP7, VAPA, VARS1, VASP, VAT1, VAV1, VAV3, VCL, VCP, VCPIP1, VDAC1, VDAC2, VDAC3, VIM, VIRMA, VPS11, VPS13C, VPS16, VPS18, VPS26A, VPS29, VPS33B, VPS35, VPS36, VPS39, VPS41, VPS45, VPS4B, VWA5A, WAPL, WARS1, WASHC1, WASHC2A, WASHC4, WASHC5, WBP11, WBP2, WDFY1, WDFY4, WDR1, WDR11, WDR12, WDR26, WDR36, WDR37, WDR43, WDR46, WDR77, WDR81, WDR82, WDR91, WNK1, XPNPEP1, XPO1, XPO5, XPO7, XPOT, XRCC5, XRCC6, XRN2, YARS1, YARS2, YBX1, YKT6, YLPM1, YTHDF2, YTHDF3, YWHAB, YWHAE, YWHAG, YWHAQ, YWHAZ, YY1, ZC3H14, ZC3H15, ZC3H4, ZC3H7A, ZC3HAV1, ZDHHC5, ZFAND1, ZFR, ZFYVE16, ZMPSTE24, ZMYND8, ZNF207, ZNF326, ZNF512, ZNF598, ZNF622, ZNF638, ZNF691, ZPR1, ZYX

Column: 41467_2025_59283_MOESM3_ESM.xlsx-PXD052888_-_sup-Unnamed_16
Genes (557): A2M, AARS1, ABHD14B, ABRACL, ACLY, ACP3, ACP5, ACTC1, ACTG1, ACTL6A, ACTN1, ACTN4, ACTR2, ACTR3, ADAM10, ADAM9, ADAMDEC1, ADK, AFP, AGA, AGRN, AGT, AHCY, AHNAK, AHSG, AIFM1, AIMP2, AKR7A2, ALB, ALCAM, ALDH16A1, ALDOA, ALYREF, AMPD2, ANP32A, ANP32B, ANPEP, ANXA11, ANXA2, ANXA5, AP1B1, AP2B1, APEX1, API5, APLP2, APOB, APOE, APP, ARCN1, ARF1, ARHGDIB, ARPC1B, ARPC2, ARPC4, ARSA, ASAH1, ASS1, ATIC, ATP6AP1, ATP6AP2, ATP6V1B2, ATRN, AZU1, B2M, B4GALT1, BCAT1, BMP1, BMP8B, BTF3L4, C3, C4A, CA2, CALR, CAMK1, CAND1, CAP1, CAPG, CAPNS1, CAPZA1, CAPZB, CAT, CCT2, CCT3, CCT4, CCT5, CCT6A, CCT7, CCT8, CD109, CD14, CD44, CDC42, CDH11, CDH13, CDK6, CDV3, CFD, CFL1, CHI3L1, CHIT1, CLEC11A, CLEC3B, CLIC1, CLIC4, CLINT1, CLSTN1, CLSTN3, CLTC, CLU, CMPK1, CNBP, CNDP2, COL1A1, COL6A1, COPA, COPG1, CORO1A, CORO1C, CPD, CPE, CPN1, CPPED1, CPQ, CREG1, CSF1, CSF1R, CST3, CSTB, CTPS1, CTSA, CTSB, CTSC, CTSD, CTSH, CTSL, CTSS, CYRIB, DAG1, DBNL, DDB1, DDT, DDX39B, DHX9, DIAPH1, DNAJB11, DPP3, DPP7, DPYSL2, ECM1, EEA1, EEF1A1, EEF1B2, EEF1G, EEF2, EIF3A, EIF3B, EIF3C, EIF3F, EIF4A1, EIF5A, EMILIN2, ENG, ENO1, EPRS1, ESYT1, ETF1, EZR, F2, FABP5, FAM20C, FASN, FAT1, FBLN1, FCGBP, FERMT3, FKBP3, FLNB, FMOD, FN1, FSCN1, FUBP3, FUCA1, FUCA2, G3BP1, G3BP2, G6PD, GAA, GANAB, GAPDH, GARS1, GBA1, GBE1, GC, GDF15, GDF2, GDI1, GDI2, GFUS, GGH, GLA, GLB1, GLO1, GLOD4, GM2A, GNAI2, GNS, GPC1, GPC3, GPC4, GPI, GPNMB, GRN, GSN, GSR, GSTO1, GSTP1, GUSB, H1-4, H2AC19, H2AC21, H2BC12, H3C13, H4C16, HAGH, HARS1, HBA2, HBD, HDGF, HEXA, HEXB, HINT1, HLA-A, HLA-C, HLA-E, HMGB1, HMGN2, HNRNPA1, HNRNPA2B1, HNRNPA3, HNRNPAB, HNRNPD, HNRNPH3, HNRNPK, HPRT1, HSP90AA1, HSP90AB1, HSP90B1, HSPA13, HSPA1A, HSPA4, HSPA5, HSPA8, HSPB1, HSPD1, HSPE1, HSPG2, HYOU1, ICAM1, ICOSLG, IDH1, IGF2R, IGFBP2, IGFBP7, IGSF8, IL1RN, IL4I1, ILF2, ILF3, IPO5, IQGAP1, ITGAM, ITGAV, ITGAX, ITGB2, ITIH1, ITIH2, ITIH3, ITIH4, ITM2B, KHSRP, KPNB1, KRT1, KRT10, KRT2, KRT9, KYNU, LAMP2, LAMTOR5, LAP3, LCP1, LDHA, LDHB, LGALS1, LGALS3, LGALS3BP, LIPA, LMAN2, LMNA, LOC102724023, LOXL4, LPL, LRP1, LTA4H, LTBP1, LTF, MACROH2A1, MAN1A1, MAN2A1, MAN2B1, MAN2B2, MANBA, MDH1, MDH2, ME1, MERTK, MFGE8, MGAT1, MIF, MMP1, MMP12, MMP13, MMP14, MMP19, MMP2, MMP7, MMP9, MRC2, MSN, MTDH, MYH9, MYL6, NACA, NAGA, NAGLU, NANS, NAP1L1, NAP1L4, NARS1, NASP, NAXE, NCAM1, NECTIN2, NEO1, NEU1, NIBAN2, NME1, NME2, NONO, NOTCH1, NPC2, NPEPPS, NPM1, NQO1, NRP1, NSFL1C, NUCB1, NUCLEOLIN, NUDT5, OAF, OLA1, P4HB, PA2G4, PAFAH1B1, PAICS, PAM, PARK7, PARP1, PBDC1, PCDHGC3, PCMT1, PCSK6, PDCD6IP, PDIA3, PDIA4, PDIA6, PDXK, PEBP1, PECAM1, PFKL, PFKP, PFN1, PGAM1, PGD, PGK1, PGM2, PICALM, PINLYP, PKM, PLA2G15, PLAU, PLBD2, PLD4, PLEC, PLG, PLOD1, PLOD3, PLRG1, PLXDC2, PLXNA1, PLXNB2, PNP, POSTN, PPA1, PPIA, PPIB, PPM1B, PPP2CB, PPP2R1A, PPT1, PRCP, PRDX1, PRDX3, PRDX6, PREP, PRKCSH, PRPS1, PRTN3, PSAP, PSAT1, PSMA1, PSMA2, PSMA3, PSMA5, PSMA6, PSMA7, PSMB1, PSMB10, PSMB2, PSMB4, PSMB8, PTBP1, PTER, PTPN6, PTPRC, PTPRG, PTPRS, PVR, PYGB, PYGL, PZP, QPRT, QSOX1, RAB7A, RAN, RARS1, RBMX, RHOA, RNASET2, RNPEP, RPL10A, RPL11, RPL12, RPL26, RPL30, RPLP0, RPLP2, RPS15, RPS27A, RPS3, RPS3A, RPSA, S100A4, SCPEP1, SDCBP, SDF4, SEMA7A, SEPTIN9, SERBP1, SERPINA1, SERPINA7, SERPINB1, SERPINC1, SERPIND1, SERPINE2, SERPINF1, SERPINF2, SERPINH1, SERPINI1, SET, SF3B1, SF3B3, SFPQ, SH3BGRL, SIAE, SIRPA, SLC1A5, SLC3A2, SLITRK4, SMPD1, SNRPD1, SNRPD3, SOD1, SPP1, SPTAN1, SPTBN1, SRGN, SRSF1, SSB, ST14, STC2, STIP1, STK10, STK24, STOM, SUMF2, SYNCRIP, TAGLN2, TALDO1, TARS1, TCP1, TF, TFRC, TGFB1, TGFBI, THBS1, TIMP1, TKT, TLN1, TNFRSF1A, TPI1, TPP1, TREM2, TRPV2, TUBA1A, TUBA4A, TUBB, TUBB4B, TWF2, TXN, TXNDC17, TXNDC5, TXNRD1, U2AF2, UBA1, UBA2, UGP2, USP14, UXS1, VARS1, VASP, VAT1, VCL, VCP, VIM, VNN1, VNN2, VPS35, WARS1, WBP2, WDR1, WDR77, XRCC5, XRCC6, YBX1, YWHAB, YWHAZ, ZYX
